Gene lists read by software from the paper's tables and supplementary files (Rummagene). Names were converted to human gene symbols, whatever the organism studied; row order is not kept.

Genes (5): CDK12 CDK19 CDK7 CDK8 CDK9
Column: main.nxml-Table_1-CDK

Paper: PMC11995790
